Gene lists read by software from the paper's tables and supplementary files (Rummagene). Names were converted to human gene symbols, whatever the organism studied; row order is not kept.

Genes (17): THY1 CD9 RET SPN CD44 CD59 CD34 PTPRC CD244 PROCR GPRC5C CD48 PROM1 ITGA6 KIT CD84 VNN2
Column: fphys-13-1009160.nxml--Cell_surface_molecule
Caption: identify and purify HSCs from human tissues and the current knowledge of their function (**Table 1**)  Key haematopoietic stem cell markers, protein type and functional annotationMolecular functionPositive selection markers (flow cytometry)CD34Katz et al., 1985. Identification of a membrane glycoprotein associated with haemopoietic progenitor cellsAndrews et al., 1986. Monoclonal antibody 12–8 recognizes a 115-kd molecule on both unipotent and multipotent hematopoietic colony-forming cells and their precursorsCD90Mayani and Lansdorp, (1994). Thy-1 expression is linked to functional properties of primitive hematopoietic progenitor cells from human umbilical cord bloodLeyton and Hagood, (2014). Thy-1 modulates neurological cell-cell and cell-matrix interactions through multiple molecular interactionsCD49fEPCROther markersRETGPRC5CCD117Linnekin, (1999). Early signaling pathways activated by c-Kit in hematopoietic cellsZhang et al., 2017. A novel slug-containing negative-feedback loop regulates SCF/c-Kit-mediated hematopoietic stem cell self-renewalCD133(PROM1)CD59CD45GPI-80CD43CD44Cao et al., 2016. The role of CD44 in fetal and adult hematopoietic stem cell regulationCD9CD48Boles et al., 2011. CD48 on hematopoietic progenitors regulates stem cells and suppresses tumor formationCD84CD244Sigurdsson et al., 2019. CD244 Marks Non-Functional Hematopoietic Stem Cells with a Mast Cell Signature after Induction of Endoplasmic Reticulum Stress

Paper: PMC9564379
